Paper: PMC13789636
Source: Rummagene, which extracts columns of genes from supplementary tables. Genes are given as human symbols even where the study used another organism, and not in the table's order.

Column: v1.xml-Table_2-Caregiver_ID
Genes (9): C2, C6, C12orf57, C5, C7, C3, C9, SUPT20H, C4A
